Paper: PMC11294482
Source: Rummagene, which extracts columns of genes from supplementary tables. Genes are given as human symbols even where the study used another organism, and not in the table's order.

Column: 41698_2024_658_MOESM1_ESM.pdf-2-genes
Genes (5): CHEK1 BRCA1 RAD51 FANCA XRCC2
